Gene lists read by software from the paper's tables and supplementary files (Rummagene). Names were converted to human gene symbols, whatever the organism studied; row order is not kept.

Genes (195): KCNU1 ABO LCORL SRGAP2 TSPAN8 MED23 ZMIZ1 BEND3 ATG16L1 NFAT5 NRXN3 ZBTB20 STRBP DMGDH LPP IGF2BP2 ADCY5 TLE4 PTEN LPL ZNF169 MAP2K7 QKI FOXA2 MRPS30 PTCH1 SMARCAD1 NSD1 EYA2 TET2 LINGO2 RBM6 BNIPL WFS1 TP53INP1 PTPN9 MACF1 KLHL42 MBNL1 PDGFC TMEM18 OLFM4 THADA CDKN1B TMEM154 EMSY QSER1 GRB10 GPSM1 LONRF1 TRPS1 MAP2K5 SLC30A8 CLEC14A GLI2 HNF1A STEAP1 PIK3R1 HNF1B ZNF236 AKAP6 BOP1 FARSA USP3 TFRC ETV1 REPS1 RASGRP1 ETS1 SLC35D3 MTNR1B MYO3A IFT38 PTPN11 SPRY2 SLC2A2 WDR11 RALY UBE2E2 HAUS6 FAF1 DTNB FTO BCAR1 NUS1 GNAS CEP120 MARK3 TRIM66 ZBED3 DGKB PROX1 PPARG NOTCH2 MLX ZFPM1 KSR2 BCL11A ACE RAI1 ZFAND3 RNF6 ST6GAL1 AP3S2 ITPR2 TCF7L2 IRS1 GCKR TFAP2B HNF4A MTMR3 GDAP1 UBAP2 WSCD2 ZNF503 ABCB10 BDNF CYTIP SPG7 GLIS3 ANK1 BBIP1 PPP3CA VEGFA PNPLA3 PGM1 VWA5B1 CCND2 CRY2 POC5 PTGFRN JAZF1 ACSL1 SLC9B1 PEPD ZZEF1 BRAF CRHR2 CEP68 LYPLAL1 ZC3H4 AOC1 TCF4 CMIP PLEKHA1 RGS17 MOB1B ZNF257 GNPDA2 HSD17B12 SCD5 ANKH NF1 PRC1 DSTYK ANKRD55 SINHCAF SEC16B PXK FOLH1 GRB14 FBRSL1 CACNA2D3 HMG20A JMJD1C TLCD3B AUTS2 SLC12A8 CEBPB MAST2 KLF14 TLE1 BPTF ITGA1 FAM234A ARAP1 ZNF281 SGCG KCNH7 RGMA HMGA2 ARL15 SLC22A3 YWHAH HIVEP2 MNX1 ZFHX3 FAIM2 LAMA1 LTK MAP3K11 IKZF2 CYTH1 CDKAL1 PIM3
Column: supplementary_tables_ddac050.docx-8-Locus
Caption: was 72.2% European, 13.4% East Asian, 9.9% South Asian, 2.8% Hispanic/Latino and 1.7% African (**Supplementary Material, Tables S1**)  Click here for additional data file

Paper: PMC9523562
